Paper: PMC10360078 (part 3 of 7)
Source: Rummagene, which extracts columns of genes from supplementary tables. Genes are given as human symbols even where the study used another organism, and not in the table's order.

Column: NRR-18-2482_Suppl1.pdf-231-Unnamed_0; NRR-18-2482_Suppl1.pdf-231-Unnamed_15
Caption: Differentially expressed genes identified in this study (CSCI_4w vs. sham)
Genes (9): CAMK2G GLUD1 INA BTBD10 CNNM2 TCF7L2 LRRC4C IMMP1L TAF5

Column: NRR-18-2482_Suppl1.pdf-232-Unnamed_0; NRR-18-2482_Suppl1.pdf-232-Unnamed_15
Caption: Differentially expressed genes identified in this study (CSCI_4w vs. sham)
Genes (10): TENM4 CNOT12 HIKESHI SESN3 PAK1 SERPINH1 NCAM1 PGAP2 INTS4 CELF1

Column: NRR-18-2482_Suppl1.pdf-233-Unnamed_0; NRR-18-2482_Suppl1.pdf-233-Unnamed_15
Caption: Differentially expressed genes identified in this study (CSCI_4w vs. sham)
Genes (6): MTA2 CPSF7 B3GAT3 GRIK4 EI24 FEZ1

Column: NRR-18-2482_Suppl1.pdf-234-Unnamed_0; NRR-18-2482_Suppl1.pdf-234-Unnamed_15
Caption: Differentially expressed genes identified in this study (CSCI_4w vs. sham)
Genes (8): CNKSR2 PLCB3 TAOK2 CDH22 PPP4C VPS51 LSM14B TAGLN

Column: NRR-18-2482_Suppl1.pdf-235-Unnamed_0; NRR-18-2482_Suppl1.pdf-235-Unnamed_15
Caption: Differentially expressed genes identified in this study (CSCI_4w vs. sham)
Genes (8): ARID5B CDH8 CRIM1 ADGRL3 DLG2 ABCB9 GPM6A UBC

Column: NRR-18-2482_Suppl1.pdf-236-Unnamed_0; NRR-18-2482_Suppl1.pdf-236-Unnamed_15
Caption: Differentially expressed genes identified in this study (CSCI_4w vs. sham)
Genes (11): ANK3 CACNA1C AKAP6 DIP2C ITPR1 TMEM263 MAGI1 TEX30 CSNK1G3 ABTB3 EIF4E

Column: NRR-18-2482_Suppl1.pdf-237-Unnamed_0; NRR-18-2482_Suppl1.pdf-237-Unnamed_15
Caption: Differentially expressed genes identified in this study (CSCI_4w vs. sham)
Genes (12): NPAS3 VTI1A MBIP ACAD8 QDPR MIPOL1 UPF2 NEK7 ME3 ZNF827 ANO4 SCLT1

Column: NRR-18-2482_Suppl1.pdf-238-Unnamed_0; NRR-18-2482_Suppl1.pdf-238-Unnamed_15
Caption: Differentially expressed genes identified in this study (CSCI_4w vs. sham)
Genes (9): CACUL1 RABGAP1L BICD1 DST ASTN1 PARP8 TIAL1 PABPC3 SLC25A4

Column: NRR-18-2482_Suppl1.pdf-239-Unnamed_0; NRR-18-2482_Suppl1.pdf-239-Unnamed_15
Caption: Differentially expressed genes identified in this study (CSCI_4w vs. sham)
Genes (10): SETBP1 POU4F1 USP12 HOMER1 ATP5F1A CCDC50 UHMK1 ZFP36L2 GRID2 TMEM178A

Column: NRR-18-2482_Suppl1.pdf-240-Unnamed_0; NRR-18-2482_Suppl1.pdf-240-Unnamed_15
Caption: Differentially expressed genes identified in this study (CSCI_4w vs. sham)
Genes (9): PAN3 MBNL1 MED21 GPR180 HNRNPDL GRIA4 PFKM PANK1 SPARCL1

Column: NRR-18-2482_Suppl1.pdf-241-Unnamed_0; NRR-18-2482_Suppl1.pdf-241-Unnamed_15
Caption: Differentially expressed genes identified in this study (CSCI_4w vs. sham)
Genes (9): ZIC1 AHCTF1 RBMS1 TXNDC11 NR4A2 CYRIB RANBP2 SMARCA5 HNRNPU

Column: NRR-18-2482_Suppl1.pdf-242-Unnamed_0; NRR-18-2482_Suppl1.pdf-242-Unnamed_15
Caption: Differentially expressed genes identified in this study (CSCI_4w vs. sham)
Genes (9): UBALD1 TRAPPC8 RMND5A CFDP1 UBP1 CMIP PTPRD TRIP12 ASAP1

Column: NRR-18-2482_Suppl1.pdf-243-Unnamed_0; NRR-18-2482_Suppl1.pdf-243-Unnamed_15
Caption: Differentially expressed genes identified in this study (CSCI_4w vs. sham)
Genes (8): SREK1 CACNA2D1 MSI2 PPP2R5E JPH3 CHD1 KCTD15 HS2ST1

Column: NRR-18-2482_Suppl1.pdf-244-Unnamed_0; NRR-18-2482_Suppl1.pdf-244-Unnamed_15
Caption: Differentially expressed genes identified in this study (CSCI_4w vs. sham)
Genes (7): OTULIN PRKCA ANKH PANX3 FYRD1 CEP112 TOMM70

Column: NRR-18-2482_Suppl1.pdf-245-Unnamed_0; NRR-18-2482_Suppl1.pdf-245-Unnamed_15
Caption: Differentially expressed genes identified in this study (CSCI_4w vs. sham)
Genes (8): NCAM2 WNT7A C21orf91 ATP5MC3 TNIK GABPA ENAH BUB3

Column: NRR-18-2482_Suppl1.pdf-246-Unnamed_0; NRR-18-2482_Suppl1.pdf-246-Unnamed_15
Caption: Differentially expressed genes identified in this study (CSCI_4w vs. sham)
Genes (13): CA10 SLC25A28 TTC39B GOLGA7B AZIN1 ANKRD40 USP25 GRIA1 PLCL2 EPHB1 ATP6V1C1 CDK19 HDIP1

Column: NRR-18-2482_Suppl1.pdf-247-Unnamed_0; NRR-18-2482_Suppl1.pdf-247-Unnamed_15
Caption: Differentially expressed genes identified in this study (CSCI_4w vs. sham)
Genes (7): PDIA4 HYCC2 RRAGA ELMO1 FZD7 KCTD18 MIER3

Column: NRR-18-2482_Suppl1.pdf-248-Unnamed_0; NRR-18-2482_Suppl1.pdf-248-Unnamed_15
Caption: Differentially expressed genes identified in this study (CSCI_4w vs. sham)
Genes (9): MICU3 GNAQ CCT8 ADCY8 CARNMT1 KCNMA1 SLC24A2 KIF5A MMP16

Column: NRR-18-2482_Suppl1.pdf-249-Unnamed_0; NRR-18-2482_Suppl1.pdf-249-Unnamed_15
Caption: Differentially expressed genes identified in this study (CSCI_4w vs. sham)
Genes (9): EEF1A1 SCAF4 TIAM1 PHF6 PPP2R2B FGF18 PCDH1 ZDHHC5 UQCRB

Column: NRR-18-2482_Suppl1.pdf-250-Unnamed_0; NRR-18-2482_Suppl1.pdf-250-Unnamed_15
Caption: Differentially expressed genes identified in this study (CSCI_4w vs. sham)
Genes (8): UNC5D FBRS ZFAND3 FBXO32 KAT6B MED19 AIFM1 NPTN

Column: NRR-18-2482_Suppl1.pdf-251-Unnamed_0; NRR-18-2482_Suppl1.pdf-251-Unnamed_15
Caption: Differentially expressed genes identified in this study (CSCI_4w vs. sham)
Genes (9): BRPF1 ZFYVE9 ZIC3 NMNAT2 PDE6D SEC13 EIF4A2 NTAN1 LHFPL4

Column: NRR-18-2482_Suppl1.pdf-252-Unnamed_0; NRR-18-2482_Suppl1.pdf-252-Unnamed_15
Caption: Differentially expressed genes identified in this study (CSCI_4w vs. sham)
Genes (8): ATP2B2 SSBP3 NRG1 SYN2 FCHO2 RBPMS MMP14 SMG1

Column: NRR-18-2482_Suppl1.pdf-253-Unnamed_0; NRR-18-2482_Suppl1.pdf-253-Unnamed_15
Caption: Differentially expressed genes identified in this study (CSCI_4w vs. sham)
Genes (9): CACNA1D RNF111 APPL1 TMEM164 FZD1 TAB3 DYRK1A TSC22D3 CREB3L1

Column: NRR-18-2482_Suppl1.pdf-254-Unnamed_0; NRR-18-2482_Suppl1.pdf-254-Unnamed_15
Caption: Differentially expressed genes identified in this study (CSCI_4w vs. sham)
Genes (11): SKI FMNL2 ZNF618 WASF2 BRAF UBN2 TENT5B AGAP1 WIPI2 MEGF11 BABAM2

Column: NRR-18-2482_Suppl1.pdf-255-Unnamed_0; NRR-18-2482_Suppl1.pdf-255-Unnamed_15
Caption: Differentially expressed genes identified in this study (CSCI_4w vs. sham)
Genes (8): EMSY AHCYL2 NRG2 EIF5B CUL4B DYNC1I1 AUTS2 COPG2

Column: NRR-18-2482_Suppl1.pdf-256-Unnamed_0; NRR-18-2482_Suppl1.pdf-256-Unnamed_15
Caption: Differentially expressed genes identified in this study (CSCI_4w vs. sham)
Genes (7): TAGLN2 SON SYNJ1 DEDD TOMM40L EDA PAXBP1

Column: NRR-18-2482_Suppl1.pdf-257-Unnamed_0; NRR-18-2482_Suppl1.pdf-257-Unnamed_15
Caption: Differentially expressed genes identified in this study (CSCI_4w vs. sham)
Genes (9): RUNX1 STC1 PTMS ATP5MC1 ADPGK ADIPOR1 UBE2Z GJD2 RCAN1

Column: NRR-18-2482_Suppl1.pdf-258-Unnamed_0; NRR-18-2482_Suppl1.pdf-258-Unnamed_15
Caption: Differentially expressed genes identified in this study (CSCI_4w vs. sham)
Genes (10): PSMB4 RSPRY1 TPPP3 PSKH1 NAE1 GPBP1L1 UBR1 CELF3 RGS12 ABR

Column: NRR-18-2482_Suppl1.pdf-259-Unnamed_0; NRR-18-2482_Suppl1.pdf-259-Unnamed_15
Caption: Differentially expressed genes identified in this study (CSCI_4w vs. sham)
Genes (10): U2AF1 NPR2 MIX23 CALM3 RRP1B SSU72 CSTB ZNF362 KALRN LSS

Column: NRR-18-2482_Suppl1.pdf-260-Unnamed_0; NRR-18-2482_Suppl1.pdf-260-Unnamed_15
Caption: Differentially expressed genes identified in this study (CSCI_4w vs. sham)
Genes (8): VPS11 CHTOP UBQLN4 TAOK1 UBE2Q1 IER2 CRTC2 BRSK1

Column: NRR-18-2482_Suppl1.pdf-261-Unnamed_0; NRR-18-2482_Suppl1.pdf-261-Unnamed_15
Caption: Differentially expressed genes identified in this study (CSCI_4w vs. sham)
Genes (8): LY6E SRSF2 CPSF4 CYGB DVL3 PSMC2 CELF5 GRIN2C

Column: NRR-18-2482_Suppl1.pdf-262-Unnamed_0; NRR-18-2482_Suppl1.pdf-262-Unnamed_15
Caption: Differentially expressed genes identified in this study (CSCI_4w vs. sham)
Genes (9): WDR90 LSM12 FMNL3 ZNF385A PLCD3 LEMD2 LARP4 SHANK1 EIF4A1

Column: NRR-18-2482_Suppl1.pdf-263-Unnamed_0; NRR-18-2482_Suppl1.pdf-263-Unnamed_15
Caption: Differentially expressed genes identified in this study (CSCI_4w vs. sham)
Genes (8): RPL29 ITIH3 SYVN1 GNG3 BEND5 UBXN1 STX5 CMPK1

Column: NRR-18-2482_Suppl1.pdf-264-Unnamed_0; NRR-18-2482_Suppl1.pdf-264-Unnamed_15
Caption: Differentially expressed genes identified in this study (CSCI_4w vs. sham)
Genes (8): USP24 NFIA ELAVL4 PRKAA2 JAK1 ZSWIM5 RBBP4 CAMK2N1

Column: NRR-18-2482_Suppl1.pdf-265-Unnamed_0; NRR-18-2482_Suppl1.pdf-265-Unnamed_15
Caption: Differentially expressed genes identified in this study (CSCI_4w vs. sham)
Genes (9): ZNF281 FUBP1 BRINP3 ATXN7L2 NTNG1 MYSM1 USP1 ZNF326 B3GALT2

Column: NRR-18-2482_Suppl1.pdf-266-Unnamed_0; NRR-18-2482_Suppl1.pdf-266-Unnamed_15
Caption: Differentially expressed genes identified in this study (CSCI_4w vs. sham)
Genes (10): MAPKAPK2 KCNJ3 KCNJ9 WDR26 RBM15 LRATD1 LRRTM1 CADM3 PEA15 IER5

Column: NRR-18-2482_Suppl1.pdf-267-Unnamed_0; NRR-18-2482_Suppl1.pdf-267-Unnamed_15
Caption: Differentially expressed genes identified in this study (CSCI_4w vs. sham)
Genes (10): S100A9 RPRD2 NEUROD1 EN1 S100A11 H3-3A VSNL1 SLC16A14 SMC6 CCNYL1

Column: NRR-18-2482_Suppl1.pdf-268-Unnamed_0; NRR-18-2482_Suppl1.pdf-268-Unnamed_15
Caption: Differentially expressed genes identified in this study (CSCI_4w vs. sham)
Genes (10): TMEM183A ATP1A1 NPPC HIPK1 CGGBP1 ANTXR2 ALPI EIF4E3 FSTL1 KBTBD8

Column: NRR-18-2482_Suppl1.pdf-269-Unnamed_0; NRR-18-2482_Suppl1.pdf-269-Unnamed_15
Caption: Differentially expressed genes identified in this study (CSCI_4w vs. sham)
Genes (10): PPP4R2 RPL22L1 IGFBP7 CCDC191 SYNPR STT3B FBLN2 CADPS RYBP ARPC2

Column: NRR-18-2482_Suppl1.pdf-270-Unnamed_0; NRR-18-2482_Suppl1.pdf-270-Unnamed_15
Caption: Differentially expressed genes identified in this study (CSCI_4w vs. sham)
Genes (10): APBB2 RPL9 CCNL1 PPM1K CRELD1 GMPS U2SURP ATXN7 SLMAP TTC14

Column: NRR-18-2482_Suppl1.pdf-271-Unnamed_0; NRR-18-2482_Suppl1.pdf-271-Unnamed_15
Caption: Differentially expressed genes identified in this study (CSCI_4w vs. sham)
Genes (12): ZNF513 CAMK2N2 SENP2 SPDYA ZNF148 H2AZ1 RYK ZDHHC3 GRIK3 ZMYM6 PBRM1 TASOR

Column: NRR-18-2482_Suppl1.pdf-272-Unnamed_0; NRR-18-2482_Suppl1.pdf-272-Unnamed_15
Caption: Differentially expressed genes identified in this study (CSCI_4w vs. sham)
Genes (9): FBXO8 BSN RAD54L2 SHISA5 NAA15 NDST3 ANXA5 SPRY1 WDR82

Column: NRR-18-2482_Suppl1.pdf-273-Unnamed_0; NRR-18-2482_Suppl1.pdf-273-Unnamed_15
Caption: Differentially expressed genes identified in this study (CSCI_4w vs. sham)
Genes (8): HHIP NDUFS4 ABCE1 RNF180 NDUFAF2 TMEM161B OTUD4 NIPBL

Column: NRR-18-2482_Suppl1.pdf-274-Unnamed_0
Caption: Differentially expressed genes identified in this study (CSCI_4w vs. sham)
Genes (8): TLX3 SEPTIN8 CITED2 EBF1 CREBRF UBLCP1 RICTOR GRIK2

Column: NRR-18-2482_Suppl1.pdf-274-Unnamed_15
Caption: Differentially expressed genes identified in this study (CSCI_4w vs. sham)
Genes (7): UBLCP1 TLX3 RICTOR EBF1 CITED2 CREBRF GRIK2

Column: NRR-18-2482_Suppl1.pdf-275-Unnamed_0; NRR-18-2482_Suppl1.pdf-275-Unnamed_15
Caption: Differentially expressed genes identified in this study (CSCI_4w vs. sham)
Genes (7): TRA2A STXBP5 GPR85 SAP30L RELL2 NEUROD6 RPS14

Column: NRR-18-2482_Suppl1.pdf-276-Unnamed_0; NRR-18-2482_Suppl1.pdf-276-Unnamed_15
Caption: Differentially expressed genes identified in this study (CSCI_4w vs. sham)
Genes (13): IQUB CDK5 YWHAZ SLC4A2 ORC5 VIRMA ELAPOR2 OXR1 MIOS SP8 USP49 INTS1 CSMD3

Column: NRR-18-2482_Suppl1.pdf-277-Unnamed_0; NRR-18-2482_Suppl1.pdf-277-Unnamed_15
Caption: Differentially expressed genes identified in this study (CSCI_4w vs. sham)
Genes (8): PTCHD1 ZHX1 PSIP1 FAM219A UBAP1 ABCA1 HNRNPK CCDC171

Column: NRR-18-2482_Suppl1.pdf-278-Unnamed_0; NRR-18-2482_Suppl1.pdf-278-Unnamed_15
Caption: Differentially expressed genes identified in this study (CSCI_4w vs. sham)
Genes (15): PIGA ARHGAP12 FBXO33 GAPVD1 STRBP BRWD3 HECTD2 PCDH19 CFL2 VCP INTS6L WNK2 SLITRK5 SUGT1 LRFN5

Column: NRR-18-2482_Suppl1.pdf-279-Unnamed_0; NRR-18-2482_Suppl1.pdf-279-Unnamed_15
Caption: Differentially expressed genes identified in this study (CSCI_4w vs. sham)
Genes (10): KLHDC2 GTF2A1 DRGX PKNOX2 PCF11 ARF6 VDAC2 ZNF503 BEND7 PDZD8

Column: NRR-18-2482_Suppl1.pdf-280-Unnamed_0; NRR-18-2482_Suppl1.pdf-280-Unnamed_15
Caption: Differentially expressed genes identified in this study (CSCI_4w vs. sham)
Genes (7): NSD1 RET ABRAXAS2 ARHGEF40 HPRT1 NDRG2 BMS1

Column: NRR-18-2482_Suppl1.pdf-281-Unnamed_0; NRR-18-2482_Suppl1.pdf-281-Unnamed_15
Caption: Differentially expressed genes identified in this study (CSCI_4w vs. sham)
Genes (9): KCNC2 ISCA2 SLC6A5 TTC7B C1QL3 UBTD1 CACNB2 PSMC3 NSMF

Column: NRR-18-2482_Suppl1.pdf-282-Unnamed_0; NRR-18-2482_Suppl1.pdf-282-Unnamed_15
Caption: Differentially expressed genes identified in this study (CSCI_4w vs. sham)
Genes (7): BTRC SPRED1 CKB ABTB2 HIF1AN RAB8B BRD7

Column: NRR-18-2482_Suppl1.pdf-283-Unnamed_0; NRR-18-2482_Suppl1.pdf-283-Unnamed_15
Caption: Differentially expressed genes identified in this study (CSCI_4w vs. sham)
Genes (10): FRS2 TRIM44 CCT2 USP54 COPS2 APBB1 WBP1L TAF10 ARIH1 GABRB3

Column: NRR-18-2482_Suppl1.pdf-284-Unnamed_0; NRR-18-2482_Suppl1.pdf-284-Unnamed_15
Caption: Differentially expressed genes identified in this study (CSCI_4w vs. sham)
Genes (9): PRKCB LMO1 GALR1 LEO1 BLCAP NDEL1 RIMKLB DENND2B SEC11C

Column: NRR-18-2482_Suppl1.pdf-285-Unnamed_0; NRR-18-2482_Suppl1.pdf-285-Unnamed_15
Caption: Differentially expressed genes identified in this study (CSCI_4w vs. sham)
Genes (10): CACNG2 NAV2 AP1G1 PLEKHA7 B2M ZNF606 ZNF592 PATL1 NNMT CLPX

Column: NRR-18-2482_Suppl1.pdf-286-Unnamed_0; NRR-18-2482_Suppl1.pdf-286-Unnamed_15
Caption: Differentially expressed genes identified in this study (CSCI_4w vs. sham)
Genes (7): MAPRE2 STX3 NYAP1 PBX3 MAP1A PDIA3 MBD6

Column: NRR-18-2482_Suppl1.pdf-287-Unnamed_0; NRR-18-2482_Suppl1.pdf-287-Unnamed_15
Caption: Differentially expressed genes identified in this study (CSCI_4w vs. sham)
Genes (10): RBFOX3 RNF214 FBXO22 CRK URM1 CDK12 SNRPD1 ACAA2 SP2 STIM1

Column: NRR-18-2482_Suppl1.pdf-288-Unnamed_0; NRR-18-2482_Suppl1.pdf-288-Unnamed_15
Caption: Differentially expressed genes identified in this study (CSCI_4w vs. sham)
Genes (10): KMT2D CORO6 TUBA1A ZNF610 TUBA1C GATAD2A CACNB3 SERTAD3 RAB8A ANKRD11

Column: NRR-18-2482_Suppl1.pdf-289-Unnamed_0; NRR-18-2482_Suppl1.pdf-289-Unnamed_15
Caption: Differentially expressed genes identified in this study (CSCI_4w vs. sham)
Genes (7): LENG8 HID1 SRRM2 KCTD5 AXL OTUB1 SPRYD3

Column: NRR-18-2482_Suppl1.pdf-290-Unnamed_0; NRR-18-2482_Suppl1.pdf-290-Unnamed_15
Caption: Differentially expressed genes identified in this study (CSCI_4w vs. sham)
Genes (8): MAPK1IP1L SETD5 NUDT16L1 CTNNB1 COPS6 RAB4A ANKS3 SF1

Column: NRR-18-2482_Suppl1.pdf-291-Unnamed_0; NRR-18-2482_Suppl1.pdf-291-Unnamed_15
Caption: Differentially expressed genes identified in this study (CSCI_4w vs. sham)
Genes (10): PCMTD1 IRF2 RBPJ KIF5C DNAJC7 TTC39C FILIP1L UQCC5 MPLKIP ARF4

Column: NRR-18-2482_Suppl1.pdf-292-Unnamed_0; NRR-18-2482_Suppl1.pdf-292-Unnamed_15
Caption: Differentially expressed genes identified in this study (CSCI_4w vs. sham)
Genes (8): COG7 ING2 ATXN2L COL3A1 HR RAB31 BMP1 STIP1

Column: NRR-18-2482_Suppl1.pdf-293-Unnamed_0; NRR-18-2482_Suppl1.pdf-293-Unnamed_15
Caption: Differentially expressed genes identified in this study (CSCI_4w vs. sham)
Genes (8): CXXC4 AXIN2 LRP1B LDLRAD4 LRATD2 SHOX2 STAT3 AHCYL1

Column: NRR-18-2482_Suppl1.pdf-294-Unnamed_0; NRR-18-2482_Suppl1.pdf-294-Unnamed_15
Caption: Differentially expressed genes identified in this study (CSCI_4w vs. sham)
Genes (9): CHTF8 TSPAN5 SNTB2 MAT2A ATOH8 USP39 SOX14 PPIP5K1 ZNF608

Column: NRR-18-2482_Suppl1.pdf-295-Unnamed_0; NRR-18-2482_Suppl1.pdf-295-Unnamed_15
Caption: Differentially expressed genes identified in this study (CSCI_4w vs. sham)
Genes (8): LGALS9 FEM1B FAM110B HNRNPH1 AR STXBP6 MFF MECP2

Column: NRR-18-2482_Suppl1.pdf-296-Unnamed_0; NRR-18-2482_Suppl1.pdf-296-Unnamed_15
Caption: Differentially expressed genes identified in this study (CSCI_4w vs. sham)
Genes (10): CRADD SIN3A PTK2 KCNAB1 XPO6 SDC2 ODAD2 SNUPN UBE2V2 PTPN9

Column: NRR-18-2482_Suppl1.pdf-297-Unnamed_0; NRR-18-2482_Suppl1.pdf-297-Unnamed_15
Caption: Differentially expressed genes identified in this study (CSCI_4w vs. sham)
Genes (9): GJB1 CLIC4 ZNF32 CNBP NLGN1 LDB2 ZEB2 TMEM266 LINGO1

Column: NRR-18-2482_Suppl1.pdf-298-Unnamed_0; NRR-18-2482_Suppl1.pdf-298-Unnamed_15
Caption: Differentially expressed genes identified in this study (CSCI_4w vs. sham)
Genes (8): REPS2 ROBO1 CTNND2 TM4SF1 PCDH7 OTUD7A CSGALNACT2 HNRNPF

Column: NRR-18-2482_Suppl1.pdf-299-Unnamed_0; NRR-18-2482_Suppl1.pdf-299-Unnamed_15
Caption: Differentially expressed genes identified in this study (CSCI_4w vs. sham)
Genes (9): NLGN2 SF3B5 UBE2E1 KLF13 CHD3 ALCAM UBE2E3 YWHAG ZFPM2

Column: NRR-18-2482_Suppl1.pdf-300-Unnamed_0; NRR-18-2482_Suppl1.pdf-300-Unnamed_15
Caption: Differentially expressed genes identified in this study (CSCI_4w vs. sham)
Genes (7): PDCD6IP ZNF282 PWWP2A USP38 USP47 HNRNPA3 ADRA1B

Column: NRR-18-2482_Suppl1.pdf-301-Unnamed_0; NRR-18-2482_Suppl1.pdf-301-Unnamed_15
Caption: Differentially expressed genes identified in this study (CSCI_4w vs. sham)
Genes (11): CRTAP NFRKB ELOVL6 FOS VSTM2A CDH2 IRX2 RALGAPB KRT8 HARS1 TMED10

Column: NRR-18-2482_Suppl1.pdf-302-Unnamed_0; NRR-18-2482_Suppl1.pdf-302-Unnamed_15
Caption: Differentially expressed genes identified in this study (CSCI_4w vs. sham)
Genes (8): LSM3 KBTBD2 KIF5B DLGAP1 USP32 HOXB9 SOCS6 KIAA0232

Column: NRR-18-2482_Suppl1.pdf-303-Unnamed_0; NRR-18-2482_Suppl1.pdf-303-Unnamed_15
Caption: Differentially expressed genes identified in this study (CSCI_4w vs. sham)
Genes (8): TANC2 PKIA XKR6 FPR1 HS6ST2 MTSS1 RNF139 RPS9

Column: NRR-18-2482_Suppl1.pdf-304-Unnamed_0; NRR-18-2482_Suppl1.pdf-304-Unnamed_15
Caption: Differentially expressed genes identified in this study (CSCI_4w vs. sham)
Genes (8): KCNK3 PRKCE KCNG3 GRIK1 TRIM8 PGAM1 JAGN1 C1GALT1C1

Column: NRR-18-2482_Suppl1.pdf-305-Unnamed_0; NRR-18-2482_Suppl1.pdf-305-Unnamed_15
Caption: Differentially expressed genes identified in this study (CSCI_4w vs. sham)
Genes (8): ZNF581 CHD7 TBCA ASXL1 ZNF561 CDK5R2 ZBTB26 PPID

Column: NRR-18-2482_Suppl1.pdf-306-Unnamed_0; NRR-18-2482_Suppl1.pdf-306-Unnamed_15
Caption: Differentially expressed genes identified in this study (CSCI_4w vs. sham)
Genes (7): NEUROD2 BCL2L1 PLRG1 OTP MAP6 DSCAM CXXC5

Column: NRR-18-2482_Suppl1.pdf-307-Unnamed_0; NRR-18-2482_Suppl1.pdf-307-Unnamed_15
Caption: Differentially expressed genes identified in this study (CSCI_4w vs. sham)
Genes (8): PCDHB1 GPHN MLLT3 FBXL14 CAMTA1 BPTF PTEN ATF7IP

Column: NRR-18-2482_Suppl1.pdf-308-Unnamed_0; NRR-18-2482_Suppl1.pdf-308-Unnamed_15
Caption: Differentially expressed genes identified in this study (CSCI_4w vs. sham)
Genes (9): PPIH FRMD3 FRMD5 USP19 GAP43 PRNP JMJD1C CALB2 TLN2

Column: NRR-18-2482_Suppl1.pdf-309-Unnamed_0; NRR-18-2482_Suppl1.pdf-309-Unnamed_15
Caption: Differentially expressed genes identified in this study (CSCI_4w vs. sham)
Genes (7): CEBPB ZBTB35 PAIP1 DPAGT1 GPR22 ID4 MACROD2

Column: NRR-18-2482_Suppl1.pdf-310-Unnamed_0; NRR-18-2482_Suppl1.pdf-310-Unnamed_15
Caption: Differentially expressed genes identified in this study (CSCI_4w vs. sham)
Genes (11): PPP1CA HOXC5 HINFP PURG GNB2 RCAN2 TMCC1 CORO1B CLP1 BANP GTPBP2

Column: NRR-18-2482_Suppl1.pdf-311-Unnamed_0; NRR-18-2482_Suppl1.pdf-311-Unnamed_15
Caption: Differentially expressed genes identified in this study (CSCI_4w vs. sham)
Genes (9): PHF8 NBEA METAP1D DCP2 DMXL1 RAB37 OXSR1 CES2 SP3

Column: NRR-18-2482_Suppl1.pdf-312-Unnamed_0; NRR-18-2482_Suppl1.pdf-312-Unnamed_15
Caption: Differentially expressed genes identified in this study (CSCI_4w vs. sham)
Genes (10): STOX2 KAT5 KDM2A GRK2 ESRRA FAM222B ARPP21 ADCY5 HECTD4 BNC2

Column: NRR-18-2482_Suppl1.pdf-313-Unnamed_0; NRR-18-2482_Suppl1.pdf-313-Unnamed_15
Caption: Differentially expressed genes identified in this study (CSCI_4w vs. sham)
Genes (11): TMEM196 DAB1 SCAI PSMD1 DAG1 ZNF622 AGFG1 INSM1 RNF26 CHD2 KCNK7

Column: NRR-18-2482_Suppl1.pdf-314-Unnamed_0
Caption: Differentially expressed genes identified in this study (CSCI_4w vs. sham)
Genes (9): PHC3 KLHL15 RBM4B KCNH6 EIF1 CNP CBX2 STAT5B MARCHF3

Column: NRR-18-2482_Suppl1.pdf-314-Unnamed_15
Caption: Differentially expressed genes identified in this study (CSCI_4w vs. sham)
Genes (8): EIF1 KLHL15 CBX2 STAT5B KCNH6 PHC3 CNP RBM4B

Column: NRR-18-2482_Suppl1.pdf-315-Unnamed_0; NRR-18-2482_Suppl1.pdf-315-Unnamed_15
Caption: Differentially expressed genes identified in this study (CSCI_4w vs. sham)
Genes (10): RPL4 KICS2 TRHR MGA FBXO45 ATP2A2 RALGAPA1 PHLDA3 EVX2 GNG5

Column: NRR-18-2482_Suppl1.pdf-316-Unnamed_0; NRR-18-2482_Suppl1.pdf-316-Unnamed_15
Caption: Differentially expressed genes identified in this study (CSCI_4w vs. sham)
Genes (14): SLC60A1 UGT8 NPAS4 LINGO2 SRP72 ZIC4 CTBP2 AKIRIN1 MSL2 CNTNAP2 RPL15 KLC2 BRSK2 CNIH2

Column: NRR-18-2482_Suppl1.pdf-317-Unnamed_0; NRR-18-2482_Suppl1.pdf-317-Unnamed_15
Caption: Differentially expressed genes identified in this study (CSCI_4w vs. sham)
Genes (9): PSMD2 UBE2C MARCKSL1 ATR VCPIP1 ZDHHC14 PPM1E ZNF654 CADM2

Column: NRR-18-2482_Suppl1.pdf-318-Unnamed_0; NRR-18-2482_Suppl1.pdf-318-Unnamed_15
Caption: Differentially expressed genes identified in this study (CSCI_4w vs. sham)
Genes (11): CSRP2 CKAP5 PTPN2 SLC35E3 RAB6A MCTP1 CLTB NR2F1 CHST1 ATG13 LONRF3

Column: NRR-18-2482_Suppl1.pdf-319-Unnamed_0; NRR-18-2482_Suppl1.pdf-319-Unnamed_15
Caption: Differentially expressed genes identified in this study (CSCI_4w vs. sham)
Genes (8): HOXD8 UBE2O CSTF3 CTDNEP1 TUBB6 JAKMIP2 SFN ZDHHC21

Column: NRR-18-2482_Suppl1.pdf-320-Unnamed_0; NRR-18-2482_Suppl1.pdf-320-Unnamed_15
Caption: Differentially expressed genes identified in this study (CSCI_4w vs. sham)
Genes (9): YES1 SLCO3A1 CLK2 VPS37D KCMF1 RIMS2 LRRTM4 RMDN1 MEX3C

Column: NRR-18-2482_Suppl1.pdf-321-Unnamed_0; NRR-18-2482_Suppl1.pdf-321-Unnamed_15
Caption: Differentially expressed genes identified in this study (CSCI_4w vs. sham)
Genes (8): DSCAML1 IRX5 EFCAB5 SLC38A9 DEAF1 BASP1 GRIN1 BDNF

Column: NRR-18-2482_Suppl1.pdf-322-Unnamed_0; NRR-18-2482_Suppl1.pdf-322-Unnamed_15
Caption: Differentially expressed genes identified in this study (CSCI_4w vs. sham)
Genes (6): ZBTB34 CHD9 KCNA2 NR2C2 HIC1 RPS6KA3

Column: NRR-18-2482_Suppl1.pdf-323-Unnamed_0; NRR-18-2482_Suppl1.pdf-323-Unnamed_15
Caption: Differentially expressed genes identified in this study (CSCI_4w vs. sham)
Genes (7): ARIH2 ST8SIA3 NHLH2 CAVIN1 JUN ZBTB33 TBL1XR1

Column: NRR-18-2482_Suppl1.pdf-324-Unnamed_0; NRR-18-2482_Suppl1.pdf-324-Unnamed_15
Caption: Differentially expressed genes identified in this study (CSCI_4w vs. sham)
Genes (9): AP3S1 ARL6IP6 SOX12 RPS27 HNRNPA0 IMPDH2 TMEM94 ADAMTSL1 UBE2N

Column: NRR-18-2482_Suppl1.pdf-325-Unnamed_0; NRR-18-2482_Suppl1.pdf-325-Unnamed_15
Caption: Differentially expressed genes identified in this study (CSCI_4w vs. sham)
Genes (9): DTX3 RPP25 PDE4DIP SLITRK1 SUZ12 PLEC MAF KCTD12 LCORL

Column: NRR-18-2482_Suppl1.pdf-326-Unnamed_0; NRR-18-2482_Suppl1.pdf-326-Unnamed_15
Caption: Differentially expressed genes identified in this study (CSCI_4w vs. sham)
Genes (9): ZHX2 FAM219B GRINA TMTC2 SELENOW COX5A HES7 PER1 SAMD4B

Column: NRR-18-2482_Suppl1.pdf-327-Unnamed_0; NRR-18-2482_Suppl1.pdf-327-Unnamed_15
Caption: Differentially expressed genes identified in this study (CSCI_4w vs. sham)
Genes (10): DORIP1 ZNF664 TMEM125 PACS2 ZBTB18 MAGED1 FJX1 SLITRK4 GATA2 CLK3

Column: NRR-18-2482_Suppl1.pdf-328-Unnamed_0; NRR-18-2482_Suppl1.pdf-328-Unnamed_15
Caption: Differentially expressed genes identified in this study (CSCI_4w vs. sham)
Genes (9): R3HDM2 PUF60 NRXN1 SERTAD2 B3GNT3 ZNF771 TSHZ1 FCER1A GRM8

Column: NRR-18-2482_Suppl1.pdf-329-Unnamed_0
Caption: Differentially expressed genes identified in this study (CSCI_4w vs. sham)
Genes (9): RCC1 FZD2 PRKRA OAZ2 EIF2S3B SKIDA1 ZDHHC20 MED14 ZNF609

Column: NRR-18-2482_Suppl1.pdf-329-Unnamed_15
Caption: Differentially expressed genes identified in this study (CSCI_4w vs. sham)
Genes (8): ZNF609 ZDHHC20 FZD2 MED14 RCC1 OAZ2 PRKRA SKIDA1

Column: NRR-18-2482_Suppl1.pdf-330-Unnamed_0; NRR-18-2482_Suppl1.pdf-330-Unnamed_15
Caption: Differentially expressed genes identified in this study (CSCI_4w vs. sham)
Genes (9): H2AC25 LRRC75A NPM1 POLR2A HOXC10 HOXC9 BHLHE22 KCTD2 EHMT1

Column: NRR-18-2482_Suppl1.pdf-331-Unnamed_0; NRR-18-2482_Suppl1.pdf-331-Unnamed_15
Caption: Differentially expressed genes identified in this study (CSCI_4w vs. sham)
Genes (7): MAB21L2 SETD2 SOX2 PLAG1 DIPK2A ZBTB20 RAP2B

Column: NRR-18-2482_Suppl1.pdf-332-Unnamed_0; NRR-18-2482_Suppl1.pdf-332-Unnamed_15
Caption: Differentially expressed genes identified in this study (CSCI_4w vs. sham)
Genes (7): SNRPE TMEM259 TNRC18 C5orf24 ADGRB1 SIAH2 RFX7

Column: NRR-18-2482_Suppl1.pdf-333-Unnamed_0; NRR-18-2482_Suppl1.pdf-333-Unnamed_15
Caption: Differentially expressed genes identified in this study (CSCI_4w vs. sham)
Genes (8): RGMA NOP10 FIGN UNC5C EXT1 ERCC6L2 UBE2E2 IST1

Column: NRR-18-2482_Suppl1.pdf-334-Unnamed_0; NRR-18-2482_Suppl1.pdf-334-Unnamed_15
Caption: Differentially expressed genes identified in this study (CSCI_4w vs. sham)
Genes (8): EXOC7 NXPH4 GLRX5 SATB1 TRAPPC6B PLCB1 AP1S2 TSHZ2

Column: NRR-18-2482_Suppl1.pdf-335-Unnamed_0; NRR-18-2482_Suppl1.pdf-335-Unnamed_15
Caption: Differentially expressed genes identified in this study (CSCI_4w vs. sham)
Genes (12): RGS6 TTC3 GRID1 HOXB4 MAFA NTM ANXA2 CRIP2 SLC35D3 KCNB2 GALR2 IGIP

Column: NRR-18-2482_Suppl1.pdf-336-Unnamed_0; NRR-18-2482_Suppl1.pdf-336-Unnamed_15
Caption: Differentially expressed genes identified in this study (CSCI_4w vs. sham)
Genes (10): EWSR1 MTA1 GJC1 SRPRA RPL35A RBM10 RGS7 HAPSTR1 SOX1 GLUD2

Column: NRR-18-2482_Suppl1.pdf-337-Unnamed_0; NRR-18-2482_Suppl1.pdf-337-Unnamed_15
Caption: Differentially expressed genes identified in this study (CSCI_4w vs. sham)
Genes (9): SLC8A1 DAZAP2 PTTG1IP CADM1 NEB CSMD1 CAMK1D LYSMD4 DDX41

Column: NRR-18-2482_Suppl1.pdf-338-Unnamed_0
Caption: Differentially expressed genes identified in this study (CSCI_4w vs. sham)
Genes (9): MARCHF11 BCOR PCBP3 SF3A3 MEX3B ZNRF3 BRD10 SETD3 GRIN2A

Column: NRR-18-2482_Suppl1.pdf-338-Unnamed_15
Caption: Differentially expressed genes identified in this study (CSCI_4w vs. sham)
Genes (8): GRIN2A MEX3B SF3A3 ZNRF3 SETD3 BRD10 BCOR PCBP3

Column: NRR-18-2482_Suppl1.pdf-339-Unnamed_0; NRR-18-2482_Suppl1.pdf-339-Unnamed_15
Caption: Differentially expressed genes identified in this study (CSCI_4w vs. sham)
Genes (8): OPCML NOG FOXL2 CMTM4 CBX6 ZNF703 IQGAP3 KREMEN1

Column: NRR-18-2482_Suppl1.pdf-340-Unnamed_0; NRR-18-2482_Suppl1.pdf-340-Unnamed_15
Caption: Differentially expressed genes identified in this study (CSCI_4w vs. sham)
Genes (8): KCNQ3 FAM120C PTP4A2 DENND5A GPR173 NIPSNAP1 SMTN VPS33B

Column: NRR-18-2482_Suppl1.pdf-341-Unnamed_0; NRR-18-2482_Suppl1.pdf-341-Unnamed_15
Caption: Differentially expressed genes identified in this study (CSCI_4w vs. sham)
Genes (9): ACTRT3 PCDH9 PABPC1L2B OLIG1 EFNA5 KCND2 KCNK12 PRKD1 TSPYL2

Column: NRR-18-2482_Suppl1.pdf-342-Unnamed_0; NRR-18-2482_Suppl1.pdf-342-Unnamed_15
Caption: Differentially expressed genes identified in this study (CSCI_4w vs. sham)
Genes (7): COPB2 ZBTB7C POU3F2 MED12 FOXO4 SOCS3 PRR16

Column: NRR-18-2482_Suppl1.pdf-343-Unnamed_0; NRR-18-2482_Suppl1.pdf-343-Unnamed_15
Caption: Differentially expressed genes identified in this study (CSCI_4w vs. sham)
Genes (8): ROBO2 ANKS1B JAG2 FAF1 AP3M1 ADSS1 PURA HSF1

Column: NRR-18-2482_Suppl1.pdf-344-Unnamed_0; NRR-18-2482_Suppl1.pdf-344-Unnamed_15
Caption: Differentially expressed genes identified in this study (CSCI_4w vs. sham)
Genes (7): L3MBTL1 PRKG1 MUC1 RAB11B HS6ST3 RGPD2 PRPF39
